Paper: PMC12711679
Source: Rummagene, which extracts columns of genes from supplementary tables. Genes are given as human symbols even where the study used another organism, and not in the table's order.

Column: mmc2.xlsx-Sheet1-Unnamed_1
Genes (19): ACVR1B AKAP1 C6orf136 CAMSAP3 CAPN5 CEBPA CLDN3 DOK4 ERBB2 GNA11 HDHD3 IHH MGAT4B MYH14 MYO1D PLEKHG6 PRR15 PRSS8 PTPRF

Column: mmc2.xlsx-Sheet1-Unnamed_2
Genes (21): ABCD3 APPL2 CAT CD164 CXADR EPB41L4B ESRP1 F2RL1 KCTD5 MAP7 NDRG2 PDE8A POF1B PRKAB1 RETSAT SLC44A4 SOS2 STX3 TMEM9B TMPRSS2 TPD52

Column: mmc2.xlsx-Sheet1-Unnamed_3
Genes (206): ABCD3 ABCF2 ABHD11 ABHD14B ABHD6 ACO2 ACTN4 ACY1 AKIRIN2 AKR7A2 AKR7A3 AKT1S1 ANAPC5 AP2A1 APH1A API5 APPL2 ARFRP1 ARHGDIA ASL ATP2A3 ATP5F1D BAP1 BCL2L1 BDH1 BSG C1orf174 C6orf136 CAMSAP3 CANT1 CANX CAPN15 CAPN5 CAPRIN1 CARM1 CAT CBLC CCNG2 CD164 CDC42EP5 CDC5L CDCP1 CDH1 CDK2AP2 CDV3 CDX1 CENPB CEP20 CHCHD10 CKMT1A CLDN7 CLTB CNOT3 CNPY3 COLGALT1 COPA COPE CREB1 CTNND1 CXADR DAGLB DAPK3 DDT DGKA DNAJC14 DNASE2 DOK4 ELMO3 EML4 EPB41L4B EPS8L3 ERBB2 ERLIN1 ESRP1 ESYT2 ETHE1 F2RL1 FAF1 FARSA FH FKBP1A FLOT1 FUT3 FUT6 GALNT4 GATD3 GGT6 GNA11 GOT1 GPD1L GSTM4 HDHD3 HECTD3 HMG20B HSD11B2 HSPA4 INPP5A ITM2C JUND KCTD5 KPNA1 LENG8 LPCAT4 LSS MAP2K2 MAP7 MAPKAP1 MAPKAPK2 MARCKS MAX MAZ MBD6 MCCC2 MCL1 ME2 MFN2 MGLL MMP15 MPDU1 MPND MRPL38 MRPL4 MTMR1 MYH14 MYO1A NAPA NBEAL2 NDRG2 NDUFB7 NECTIN2 NFS1 NFYC NUP62 PACSIN2 PAFAH2 PAK2 PCK2 PDE8A PIGX PKP3 PLEKHG6 PLXNB1 POF1B POLDIP3 PPARA PRKAB1 PRR14 PSEN1 PTPRF RANGAP1 RAVER2 RBM14 REPIN1 RETSAT RHBDD2 RRM1 SACK1E SAR1B SCAMP4 SCARB2 SH3BGRL3 SH3GLB2 SIGMAR1 SLC25A1 SLC25A11 SLC25A39 SLC35A2 SLC39A14 SLC39A9 SLC44A4 SLX1A SMPDL3B SNAP23 SOS2 SP1 SPINT1 SPTLC1 SSBP3 STARD10 STX3 STXBP2 TAPBP TJP3 TMEM259 TMEM54 TMEM9B TMPRSS2 TPD52 TSC2 TSPAN31 UBE4B UEVLD UNC93B1 VILL VIPR1 WBP1 WDR1 WWP2 XPNPEP1 XPO7 YIF1B YKT6 YWHAE ZDHHC5 ZFYVE21 ZNF317

Column: mmc2.xlsx-Sheet1-Unnamed_6
Genes (414): ABCD3 ABCF2 ABHD10 ABHD11 ABHD2 ABHD6 ABRAXAS1 ACLY ACO2 ACTR2 ADAM9 ADISSP ADRM1 AGFG1 AKIRIN2 AKR7A2 AKR7A3 AKT1S1 ALDH1B1 ALYREF ANAPC5 AP1S1 AP2A1 API5 APPL2 ARF6 ARFGEF1 ARFGEF2 ARFIP1 ARHGDIA ASF1B ATF2 ATP13A3 ATP2A3 AURKB B3GNT2 B3GNT5 B9D1 BCL2L1 BDH1 BMAL2 BRCA2 BRCC3 BZW1 C1QBP C1orf174 C5orf22 C6orf136 CAB39 CACUL1 CACYBP CANT1 CANX CAPN5 CAPRIN1 CASK CASP8 CCNA2 CCNG2 CD164 CDC25A CDC42SE2 CDC50A CDC5L CDC6 CDCP1 CDK2 CDK4 CDK8 CDKN3 CDT1 CDV3 CENPH CENPL CEP20 CERS6 CHCHD10 CHEK1 CHM CKAP5 CLIC4 CLTB CNOT7 CNPY3 COG3 COLGALT1 COMT COPA COPG1 COX15 CPD CREB1 CTDSPL2 CUL4B CXADR CYP51A1 DAGLB DAPK3 DBT DCTN4 DCTN5 DDX3X DENR DGKA DHCR7 DHFR DHX9 DIMT1 DNAAF2 DNAAF5 DNAJA4 DNAJC14 DNASE2 DNTTIP1 DTD2 EDEM3 EHMT2 EIF2S3 ELMO3 EML4 EPAS1 EPHB3 EPRS1 ERBB2 ERLIN1 ESYT2 ETHE1 EXOC4 EXOC6 EXOSC2 EXOSC3 FAF1 FAR1 FARSA FEN1 FIRRM FKBP4 FLOT1 FNDC3A FXN FYTTD1 G3BP1 G3BP2 GADD45GIP1 GALK2 GALNT4 GATC GATD3 GFM1 GFM2 GLRX3 GLS GLUD2 GM2A GNA13 GON7 GOT1 GSN GSTCD GSTM4 GTF2F2 GTF2H2 GTF2I HACD3 HADHA HECTD3 HIPK3 HNRNPH1 HSPA4 HTATSF1 ICE2 INPP5A IPO11 ITM2C KIF5B KPNA1 LACTB LIMA1 LLPH LMAN1 LMBR1 LPCAT4 LRP5 LSM12 LSM2 LSM7 LSS M6PR MAD1L1 MAD2L1 MAN1A1 MAP2K2 MAP3K2 MAPKAP1 MAT2A MAX MAZ MCCC2 MCFD2 MCL1 MCM3 MCM4 MCM7 ME2 METTL26 METTL2A MFAP3 MFN2 MGLL MIER3 MND1 MOB1A MPND MPZL1 MRPL30 MRPL38 MRPL4 MRPL44 MRPL57 MRPS10 MRPS18B MRPS2 MTFMT MTMR1 MYH14 NAA50 NAB1 NCOA2 NDC1 NDUFB7 NEDD1 NEK3 NELFCD NFS1 NFYB NFYC NIP7 NMD3 NMNAT1 NOLC1 NONO NREP NT5DC2 NUDT21 NUP62 NUSAP1 NUTF2 NXT2 OGFOD1 OIP5 ORC5 ORMDL3 OSGIN2 P2RX4 PA2G4 PACSIN2 PAFAH1B1 PAK2 PCBD1 PDE12 PDE7A PDIA4 PIGC PIGX PITX1 PKP3 PLEKHF2 PLEKHG6 PLK1 POLDIP3 POLR3K PPARA PPP4R3A PPTC7 PQBP1 PRIM2 PRKDC PRPF31 PRPF6 PSEN1 PSMD10 PSME4 PSPC1 PTBP3 PTPN11 RAB23 RAB6A RAB8B RAD18 RAD21 RAD23A RALB RANBP1 RANGAP1 RBBP5 RBM14 RBM34 RBM47 REEP3 REPIN1 RFC2 RFC3 RFWD3 RHBDD2 RIOK3 RMND1 RNASEH1 RNASEH2A RNF114 RNF6 RRM1 RSL1D1 RUVBL1 SACK1E SAR1B SCAMP1 SCARB2 SCD SCYL2 SEC23A SEH1L SFR1 SGPP1 SH3BGRL3 SHCBP1 SHMT2 SIGMAR1 SKA2 SKP2 SLC16A3 SLC25A11 SLC25A39 SLC35A2 SLC39A14 SLC39A9 SLC44A4 SLC7A6 SLX1A SMIM14 SNAP23 SNRNP40 SNTB1 SNX13 SORT1 SOS2 SP1 SPC25 SPINT1 SPTLC1 SQLE SRM SRPK1 SRPRA SRPRB ST6GAL1 STARD10 STOML2 STT3A STX16 STX3 SUPT16H TAF12 TAPBP TCF3 TFRC THOC6 THUMPD3 TIMM50 TIPRL TJP3 TK1 TKT TM9SF3 TM9SF4 TMEM168 TMEM259 TMEM54 TMEM9 TMEM9B TMOD3 TMPO TMX1 TOR1AIP1 TP53RK TPGS2 TREX2 TRIM27 TRRAP TSPAN31 TSR1 TUBG1 TUBGCP3 TYMS UBE2H UBE2T UBE4B UEVLD UGGT1 VILL VIPR1 VPS35 WBP1 WDR1 WWP2 XPO7 YKT6 YTHDF3 ZBTB18 ZDHHC20 ZNF277 ZNF317 ZNF593 ZNF644 ZWILCH

Column: mmc2.xlsx-Sheet1-Unnamed_7
Genes (101): ACADS ACVRL1 ADGRL3 ALPI AMN APOBR AQP8 ARHGAP44 BCAS1 BEST2 BTNL3 BTNL8 CA1 CA4 CASP5 CASP7 CCL28 CD177 CDHR2 CDKN2B CHGA CHP2 CHST5 CLCA4 CLDN8 CNNM4 CPM DENND2A DHRS9 DNASE1L3 EDN3 ENDOD1 ENTPD5 ETFDH ETHE1 FAM162A FUCA1 GCG GDPD3 GPD1L GUCA2A GUCA2B HHLA2 HIGD1A HRCT1 HSD17B2 IL10RB IL6R ITM2C LAMA1 LDHD LGALS2 MALL MMP28 MOGAT2 MPC1 MPND MS4A12 MT1M NAAA NR5A2 P2RX4 PADI2 PAFAH2 PAG1 PHLPP2 PLA2G10 PPID PRDX6 PTPRH PXMP2 RAB27A SCARA5 SCGB2A1 SCNN1B SDCBP2 SLC17A4 SLC22A5 SLC25A20 SLC25A34 SMPD1 SMPDL3A SPIB SPINK5 SPPL2A SQOR ST6GALNAC6 STBD1 SULT1A2 TMCC3 TMEM37 TNFRSF17 TP53INP2 TRPM6 TTLL6 UGT1A6 UQCR10 VSIG2 WSCD1 ZG16 ZZEF1

Column: mmc2.xlsx-Sheet1-Unnamed_8
Genes (357): ACTA2 ADAM12 ADAM19 ADAMTS1 ADAMTS12 ADAMTS5 ADGRA2 ADGRF5 ADGRL4 AEBP1 AKAP12 AKT3 ALDH1A3 AMOTL1 ANGPTL2 ANOS1 ANTXR1 ANXA6 AOC3 APOC1 AQP9 ARL4C ARMCX1 ASPN BCAT1 BCL2A1 BGN BHLHE22 BICC1 BNC2 BOC C1QTNF5 C1R C1orf162 C3 C5AR1 CALCRL CALD1 CAVIN1 CAVIN3 CCDC3 CCDC80 CCDC88A CCL18 CCL2 CCL3 CCL4 CCN2 CCN4 CCR1 CD109 CD86 CD93 CDH11 CDH5 CDK14 CEP170 CERCAM CHN1 CHST11 CLEC11A CLEC5A CLEC7A CLIP4 CMTM3 COL10A1 COL11A1 COL12A1 COL14A1 COL15A1 COL18A1 COL3A1 COL4A1 COL4A2 COL5A1 COL5A2 COL6A1 COL6A2 COL6A3 COL8A2 COMP COX7A1 CRIP2 CRISPLD1 CRISPLD2 CRYAB CSF1R CSGALNACT2 CTHRC1 CTSK CTSL CYP1B1 DCHS1 DCN DDR2 DENND5A DEPP1 DKK3 DLC1 DNAAF9 DOK5 DPYSL3 DSE EBF1 ECM2 EDNRA EFEMP2 EFS EGR2 EHD2 ELN EMILIN1 ENG ENTPD1 ENTPD4 EPOR ERG F2R FAM171B FAM20C FAP FBLN1 FBLN2 FBLN5 FBN1 FCGR1A FCGR2A FCGR2B FCGR2C FCGR3A FCGR3B FERMT2 FEZ1 FGF7 FGFR1 FIBIN FILIP1L FKBP7 FLNA FLRT2 FNDC1 FPR1 FPR3 FRMD6 FSTL1 FXYD6 G0S2 GAS1 GAS7 GEM GFPT2 GJC1 GLI3 GLIS2 GLT8D2 GNG11 GPC6 GPR84 GPX7 GSDME GUCY1A1 GUCY1B1 HAVCR2 HCAR3 HEG1 HMCN1 HOPX HS3ST3A1 HSD11B1 HSPB6 HSPG2 HTRA1 IGFBP3 IGFBP5 IGFBP6 IKBIP IL1RN INHBA ISLR ITGA5 ITGAM ITGBL1 JAM3 JCAD KANK2 KCNE4 KCNJ8 KDR KIRREL1 LAIR1 LAMA4 LAMB2 LAMC1 LAYN LBH LCP2 LDB2 LHFPL6 LMCD1 LOX LOXL1 LRRC15 LRRC32 LTBP2 LTBP3 MAP1B MCAM MCC MCEMP1 MEDAG MEIS1 MFAP2 MFGE8 MGP MITF MLLT11 MMP11 MMP19 MMP2 MMP9 MNDA MOXD1 MPDZ MRC2 MSN MSR1 MSRB3 MXRA5 MXRA7 MXRA8 MYH10 MYL9 MYLK NAP1L3 NCF2 NEXN NID2 NNMT NOTCH3 NOX4 NREP NRP1 NRP2 NUAK1 NXN OLFML1 OLFML2B OSM PALLD PCDH17 PCOLCE PDGFRB PDGFRL PDLIM4 PDLIM7 PDPN PHLDB2 PILRA PKD2 PLAU PLEK PLEKHO1 PLN PLPP4 PLXDC1 PLXDC2 PLXND1 PMP22 POGLUT2 POSTN PRKD1 PRRX1 PTGIS PTPRM PXDN RAB31 RAB34 RAI14 RASSF8 RBMS1 RCN3 RFTN1 RGS16 RGS4 RHOJ RUNX1T1 S1PR3 SCHIP1 SDC2 SERPINE1 SERPINF1 SERPING1 SERPINH1 SFRP2 SFRP4 SGCD SIRPA SLAMF8 SLC11A1 SLC1A3 SLC2A14 SLC2A3 SLFN11 SLIT2 SMARCA1 SNAI2 SPARC SPHK1 SPOCK1 SPON2 SPP1 ST6GALNAC5 STC1 STON1 SULF1 TAFA5 TAGLN TCEA2 TGFB1I1 THBD THBS2 THEMIS2 THY1 TIE1 TIMP2 TIMP3 TLR2 TM6SF1 TMEM119 TMEM204 TMEM45A TNC TNFAIP3 TNFAIP6 TNFSF4 TNS1 TPM2 TREM1 TRPS1 TSC22D3 TSHZ3 TSPAN4 TSPYL5 TTC7B TUBB6 TWIST1 UBE2E2 VCAN VEGFC VGLL3 VWF WNT2 ZCCHC24 ZEB1 ZFPM2 ZNF521 ZNF532

Column: mmc3.xlsx-Sheet1-Unnamed_4
Genes (704): AADAC ABCG4 ABHD12B ACOX2 ACSM4 ADAM19 ADAMTS10 ADAMTS14 ADAMTS17 ADAMTS2 ADAMTS7 ADGRA2 ADGRB1 ADGRF1 ADIRF AFAP1L1 AGAP2 AK4 AKAP12 ALDH1A3 ALDOC ALOX5 ALPK2 ANK1 ANKRD33B ANLN ANO5 ANTXR1 ANXA10 AP3S1 APOBEC3H ARC ARHGAP4 ARHGEF10 ARHGEF19 ARHGEF25 ARHGEF39 ARHGEF6 ARK2C ARL14EPL ARMC3 ART5 ARTN ASF1B ASPM ATP2A3 ATRNL1 AURKB AXL B4GALNT1 BCL6B BEX2 BIRC5 BLACAT1 BLID BMERB1 BMP7 BNIP3 BRSK1 BUB1B C13orf46 C1QL1 C1QL4 C2CD4C C3orf80 CA9 CABCOCO1 CACNA1H CACNA1I CALB2 CALCR CAMK4 CARMIL2 CASKIN1 CAV1 CAVIN3 CBFA2T3 CCDC180 CCDC33 CCDC63 CCDC74A CCIN CCNA2 CCNB1 CCNB2 CCNB3 CD109 CD163L1 CD164L2 CD40 CD79B CDC20 CDC45 CDCA2 CDCA3 CDCA5 CDCA7 CDCA8 CDH15 CDH22 CDK5R2 CDKN2A CENPA CENPF CENPI CENPW CEP55 CFAP20DC CFAP77 CHD5 CHRD CHRFAM7A CHRM4 CHST15 CHST2 CHST6 CIB2 CIB4 CIMAP3 CIMIP2B CIMIP2C CIP2A CITED1 CKAP2L CKB CKMT1B CLCNKA CLCNKB CLDN23 CLMB CLSPN CMTM3 CNTNAP3B COL11A2 COL18A1 COL1A1 COL27A1 COL4A3 COL4A4 COL4A5 COL5A3 COL6A2 CORO6 CPA4 CPNE7 CPS1 CPXM1 CRABP2 CRIP2 CRLF1 CRYM CSAG1 CSAG3 CSDC2 CSPG4 CST6 CTXN1 CXXC4 CYGB CYP24A1 CYP4F22 CYS1 CYTH4 DBN1 DCBLD2 DDIAS DDN DEPDC1 DES DIRAS1 DKK1 DLGAP5 DMBX1 DMC1 DNAAF3 DNAAF9 DNAJA4 DNAJC5B DNASE2B DNMT3B DOC2B DPYSL4 DPYSL5 DRC11 DRP2 DSC3 DSCC1 DTL DTX1 E2F1 E2F2 E2F7 E2F8 EBF2 EDNRA EEF1A2 EGFL8 EHD2 ELAPOR2 ELFN2 ELMOD1 EMB EME1 EMP3 ERCC6L ERFE ESCO2 ESPL1 ESPN EVL FADS1 FAM20C FAM25A FAM90A1 FANCA FAT4 FBN3 FBXL16 FBXO27 FCHO1 FCN3 FERMT2 FGF19 FGF3 FGFR4 FHL1 FKBP10 FKBP1B FNBP1 FNDC10 FOXL1 FSD1 FSTL1 FXYD6 GABRD GABRQ GAL GAL3ST3 GALNT14 GAMT GAREM2 GASK1A GCK GFI1 GFY GINS2 GJC1 GLI1 GLI2 GLIS1 GMNC GNAI1 GNAZ GNB3 GNG11 GNG7 GNGT1 GNL1 GPAT2 GPR15 GPR158 GPR162 GPR173 GRAMD2A GRIN2D GTSE1 GTSF1 HAS3 HBA2 HBE1 HBG2 HCN4 HEYL HFE HJURP HLA-B HLA-C HLA-DMB HLA-DQB1 HLA-DRB3 HLA-E HLX HOXC5 HOXC9 HPCAL4 HS6ST2 HSFX3 HTR1B HTR1D HTR7 ICAM5 IGF2BP3 IGFBP7 IL17B IL1RAPL1 IQGAP3 IRAG1 IRX4 ITPRIPL1 JCAD KANK3 KATNAL1 KCNG1 KCNG3 KCNH3 KCNIP3 KCNJ12 KCNK13 KCNN3 KCNN4 KCNQ2 KCTD12 KHDC1 KHDC1L KIF14 KIF15 KIF18B KIF20A KIF23 KIF26A KIF2C KIF4A KIF5A KIFC1 KISS1R KLF2 KLK8 KNL1 KRT222 KRT32 LAG3 LAIR1 LAMC3 LAPTM4B LARP6 LCNL1 LEMD1 LENG8 LGALS1 LGI3 LHX1 LHX2 LIFR LIN7A LINGO1 LIX1L LMNB1 LMO2 LMOD3 LMX1B LOXL1 LOXL2 LPAR3 LRAT LRRIQ1 LY6G5B LYNX1 LYPD5 LZTS1 M1AP MAGEA2 MAGEA2B MAGEA3 MAGEB2 MAGEE1 MAP1B MAP7D3 MAPK15 MAPK4 MAPT MARCHF4 MCAM MCC MCM10 MDGA1 MDK MEIOSIN MEIS3 MELTF MEOX1 MFAP2 MGAT5B MICB MKI67 MMEL1 MMP17 MMP19 MMP9 MN1 MND1 MORN5 MPZ MRC2 MRGPRF MRM1 MS4A15 MSI1 MSLN MSN MSRB3 MTERF1 MUC3A MXD3 MXRA7 MYBL2 MYL2 MYT1 NALF2 NAV1 NCAPG NDC80 NEIL3 NEK2 NES NFATC1 NGEF NGFR NKAIN1 NKX1-2 NKX2-8 NKX3-2 NLGN2 NME5 NMU NOG NOS3 NOTUM NPW NR2F1 NR5A2 NRG1 NRGN NRTN NTNG2 NTSR1 NUF2 NUTM1 OBSL1 ODAD1 ODAD2 OLFM1 OLFM2 OLFML2A ONECUT3 OPRL1 OR51B2 OR51B4 OR51B5 OR51B6 OR51I1 OR51I2 OR52D1 ORC1 OSMR PABPN1L PACSIN1 PADI3 PALLD PALM2AKAP2 PAPLN PAQR9 PARVB PAX2 PBK PCDH7 PCDHAC1 PCLAF PCOLCE2 PDE4B PDLIM3 PHRF1 PIF1 PIK3R5 PIMREG PITX3 PKIA PKMYT1 PKN3 PLA2G7 PLAT PLAU PNPLA5 POLR1H POPDC3 POTEE POTEF PPFIA4 PPP1R14C PPP1R1A PPP2R2C PPP4R4 PRAME PRIM1 PRIMA1 PRKAA2 PRKACB PRR11 PRR16 PRRT4 PRRX2 PSORS1C1 PTGDS PTH2 PTPRN PTPRS PWWP3B PYGL RAB31 RAB38 RAD51 RAD51AP1 RAD54L RADIL RADX RAMP1 RASA3 RASAL1 RASD2 RASGEF1A RASGEF1C RASGRP2 RBM20 RBM24 RBM46 RBP1 RBP7 RBPMS2 RCOR2 RDM1 RET RFLNB RGMA RHBDL3 RIBC2 RNF182 RNF39 ROR2 RPE65 RPL9 RRM2 RSPH14 RSPO1 RTL5 RTN4RL1 RUMY1 RUMY2 RUMY3 RUMY4 RUNX3 S100A5 S1PR5 SACK1D SAMD13 SAPCD1 SARDH SATB1 SCGB3A2 SCN1B SCN4A SCN5A SDR42E1 SEC14L2 SEC14L4 SEMA3D SEMA6B SEMA7A SERF1A SERF1B SH2D5 SH2D7 SH3GL3 SHANK3 SHCBP1 SHISA8 SHISAL1 SIX2 SKA1 SKA3 SLC10A4 SLC22A17 SLC22A31 SLC27A6 SLC2A4 SLC30A3 SLC35F3 SLC38A5 SLC43A3 SLC45A1 SLC6A17 SLFN5 SMIM10L2B SMIM45 SMN1 SMN2 SMPX SNAP25 SNCA SNCG SOCS3 SOX18 SOX8 SP9 SPARC SPATA31H1 SPC24 SPC25 SPDYC SPEG SPINK2 SPOCK3 SPP1 SRGAP2C ST6GALNAC5 ST8SIA6 STC2 STMN3 STRA6 SUCNR1 SULT4A1 SUN3 SYDE1 SYNC SYNGR1 SYPL2 SYT1 SYT3 SYTL3 TAFA3 TBC1D3D TBX18 TBXA2R TCEA2 TCF7L1 TDRD5 THBD TICRR TK1 TLL1 TLX3 TM4SF18 TMEM121 TMEM145 TMEM158 TMEM200B TMEM59L TMEM74B TMOD1 TMSB15A TNFAIP2 TNFRSF18 TNFRSF6B TNNI3 TNNT1 TPM2 TRHDE TRIM26 TRIM46 TRIM55 TRIM72 TRIM9 TRNP1 TROAP TSEN34 TSKS TSPAN18 TTK TUBB TUBB4A TWIST1 TYMP TYMS UBE2T UCN2 UHRF1 UNC5A VASH1 VAV1 VAX2 VCAN VGF WASF3 WNT10B WNT16 WNT6 WNT9A ZBBX ZBTB12 ZCCHC12 ZDBF2 ZFP37 ZNF177 ZNF302 ZNF304 ZNF385B ZNF469 ZNF483 ZNF512 ZNF512B ZNF547 ZNF548 ZNF559 ZNF559-ZNF177 ZNF804A ZWINT

Column: mmc3.xlsx-Sheet1-Unnamed_8
Genes (525): ABCA12 ABCB1 ABCB4 ABCG1 ABO ACBD4 ACOT1 ACOT2 ACP3 ACSS1 ACTL10 ACY3 ADAM23 ADGRF4 ADGRG1 AGMAT AGR2 AKR1C1 AKR1C2 AKR1C3 ALDH2 ALDH3A1 ALDH3B2 ALPG ALPP AMIGO1 AMIGO2 AMN ANKRD1 ANO2 ANO7 ANOS1 ANXA9 AOAH APOL1 APOL3 APOL6 ARHGAP25 ARHGAP28 ARHGEF35 ARSL ASCL2 ATP10B ATP2C2 ATP6V1C2 ATP8A1 AUTS2 B2M BAG6 BARX2 BATF BCAS1 BCL2L14 BDKRB2 BMP2 BMPR1B BNIP5 C1orf56 C3 C4BPB C7 C8orf74 C9orf152 CABP4 CACNG4 CADM1 CADPS CAPN14 CAPN8 CARD14 CASP5 CBR1 CCL2 CCL20 CCL28 CCRL2 CD177 CDC50B CDH1 CDH17 CEACAM5 CEACAM6 CES4A CFTR CGREF1 CHAC1 CHI3L1 CHIC1 CHRM1 CHRM3 CHRNA1 CITED4 CLCN4 CLDN1 CLIC5 CMKLR2 COCH COL16A1 COL4A2 COLGALT2 COPZ2 COXFA4L2 COXFA4L3 CRACDL CRACR2B CROT CRTAM CRYBA2 CSNK2B CST7 CTSH CX3CL1 CXCL5 CYP1B1 CYP2J2 CYP3A7 DAPP1 DCDC2 DDX3Y DISC1 DLX6 DMRT2 DMRTA2 DOCK8 DOK7 DRD5 DTX4 DUOX2 DUOXA2 EDAR EEFSEC EIF1AY ENTPD3 ENTREP2 EPS8L3 ERAP2 ERN2 EVI2B EVPLL EVX1 FAM111B FAM174B FAM221A FAM3B FBLIM1 FBP1 FFAR4 FLRT3 FLT1 FMN1 FMOD FOXA1 FOXA2 FOXQ1 FRMD3 FUT3 FUT6 FZD8 GAL3ST2 GALNT3 GASK1B GBP1 GBP2 GBP3 GCHFR GDPD3 GGT1 GGT6 GIMAP2 GLS2 GNA14 GPANK1 GPR35 GPRIN2 GPX2 GPX3 GRHL3 GRIN2A GRIN2B GSDMA GSPT2 GSTM3 GSTT1 H2AC6 H2BC12 H2BC21 H2BC9 H3C6 H4C8 HDGFL3 HENMT1 HEPH HEPHL1 HLA-A HLA-B HLA-C HLA-DMA HNF4A HNMT HOXC11 HOXD10 HOXD9 HPGD HSD3B1 HSPA1A HSPA6 ICAM1 ICAM2 IGFBP3 IGFBP4 IGFL2 IGFL4 IL17C IL1R2 IL1RN IL2RG IL32 IL33 IL36RN IL7 INAVA IRF7 IRF8 ISX ITPKB KCNE3 KCNJ5 KCNJ8 KCNMB3 KCNQ1 KCNQ5 KCNV1 KDM5D KIT KLHDC7A KLHDC7B KLHDC9 KLHL4 KLRF1 L3MBTL4 LAMB3 LARGE1 LCN2 LDLRAD1 LEF1 LENG9 LGALS4 LGR5 LGR6 LIPG LRATD1 LRG1 LRRN1 LXN LY6G5B LYPD1 MAB21L4 MACC1 MANSC1 MAP1LC3A MB ME3 MFSD6L MICA MICB MMP24 MOBP MUC13 MUC20 MUC5AC MYH4 MYRIP NDP NEDD9 NEU4 NEURL3 NFKBIL1 NNT NOS2 NOSTRIN NPIPA8 NPL NPTX2 NPY4R NPY4R2 NRXN3 NTN4 NUPR1 NXPE1 NYAP2 OAS1 ODAM OLFML3 OLR1 OPN3 PARD3B PARP10 PCSK1N PDE4D PDZK1IP1 PERP PF4 PHACTR3 PHGR1 PHYHD1 PI3 PID1 PIP5K1B PIWIL1 PKDCC PLA2R1 PLAAT2 PLAAT4 PLBD1 PLCB4 PODXL2 POF1B POU2AF3 PPP1R14D PPP1R36 PRR15L PRR29 PRR5L PRRC2A PRSS1 PRSS2 PRSS22 PRSS23 PRSS27 PRTFDC1 PRTG PSMB8 PTCHD1 QNG1 QPCT RAB9B RARRES1 RARRES2 RASEF RASGEF1B RASGRF2 RASSF10 RBBP8NL RBP4 RHBDL2 RIMKLB RIN2 RIOX1 RNF186 RNF227 RNF39 RORA RP1 RPP21 RXRB S100P SAA1 SAA2 SAA2-SAA4 SAA4 SACK1E SAMD9 SAMD9L SARM1 SBSPON SCCPDH SCEL SCG5 SCIN SDCBP2 SDR16C5 SELENBP1 SELENOP SEMA5A SEMG1 SERP2 SERPINA1 SESN3 SGPP2 SH3GL2 SH3RF3 SHH SLC16A2 SLC16A4 SLC1A4 SLC28A3 SLC2A10 SLC38A8 SLC40A1 SLC44A4 SLC5A1 SLC6A20 SLC7A7 SLC7A8 SLPI SMIM22 SMIM24 SNTB1 SORBS2 SPATC1L SPINK1 SPINK5 SPMIP4 SPRR2D SPTBN5 SPTLC3 SRMS SSTR1 ST6GALNAC1 STAP2 STAT5A STEAP4 STK32A STX19 STXBP6 SULT1C3 SUSD4 SYTL5 TACSTD2 TBC1D3E TBC1D3K TCEAL1 TCEAL3 TCF4 TCN2 TFF1 TFF2 TFF3 TGFBI THNSL2 TIMP3 TIMP4 TLDC2 TLE4 TLR2 TLR9 TM4SF1 TMC4 TMEM125 TMEM154 TMEM170B TMEM176A TMEM178B TMEM200A TMEM45B TMEM47 TMEM52B TMPRSS13 TMPRSS2 TMPRSS3 TMSB4Y TNC TNFRSF14 TNFRSF1B TNFSF10 TNFSF15 TNNC1 TP53AIP1 TRABD2B TRANK1 TRIM10 TRIM15 TRIM29 TRIM31 TRIM58 TRPM5 TSC22D3 TSPAN2 TSPAN8 TSPOAP1 TTC6 TXNIP UGT1A1 UGT1A3 UGT1A4 UGT1A5 UGT1A6 URAD USP9Y UTY VGLL1 VIL1 VLDLR VSTM5 VTN VWA2 WNT5A WNT5B WSCD1 XKR9 YPEL3 ZFP57 ZFP69 ZFY ZNF10 ZNF136 ZNF140 ZNF20 ZNF222 ZNF223 ZNF234 ZNF260 ZNF283 ZNF284 ZNF311 ZNF358 ZNF419 ZNF420 ZNF426 ZNF461 ZNF600 ZNF605 ZNF607 ZNF623 ZNF69 ZNF71 ZNF717 ZNF718 ZNF785 ZNF808 ZNF83 ZNF846 ZNF850 ZNF891 ZNF91

Column: mmc3.xlsx-Sheet1-Unnamed_12
Genes (615): A4GALT ABCG4 ACSM4 ADAM19 ADAMTS10 ADAMTS14 ADAMTS16 ADAMTS17 ADAMTS2 ADAMTS7 ADAP2 ADGRA2 ADGRB1 ADGRE2 ADGRF1 ADIRF ADORA1 AFAP1L1 AGAP2 AKAP12 AKR1B1 ALDH1A3 ALDOC ALPK2 AMOTL1 ANK1 ANKRD33B ANO1 ANO5 ANO6 ANTXR1 ANXA10 APLN AQP1 ARC ARHGAP4 ARHGEF10 ARHGEF19 ARHGEF25 ARHGEF6 ARK2C ARL14EPL ARL4D ARMH4 ARRDC3 ART5 ATP11C ATP2A3 AXL B4GALNT1 B4GALNT4 BEX2 BLACAT1 BMERB1 BMP7 BNIP3 BRSK2 C14orf132 C19orf81 C1QL1 C1QL4 C2CD4C C3orf80 CA12 CABP1 CACNA1B CACNA1H CALB2 CAMK4 CARMIL2 CAV1 CAVIN3 CBFA2T3 CCDC180 CCNF CD109 CD163L1 CD164L2 CD40 CD68 CDH15 CDH22 CDK14 CDK5R2 CDKN2A CERCAM CERS4 CFAP20DC CFAP77 CHD5 CHRNA7 CHST11 CHST15 CHST2 CHST6 CHURC1-FNTB CIB2 CITED1 CKB CKMT1B CLCN1 CLDN23 CMTM3 CNTNAP3B COL18A1 COL1A1 COL4A3 COL4A4 COL4A6 COL6A1 COL6A2 CORO6 CPNE7 CPNE8 CPS1 CRABP2 CREB5 CRIP2 CRLF1 CRYM CRYZL2P-SEC16B CSAG1 CSAG3 CSNK2B CSPG4 CST6 CTXN1 CXXC4 CYP24A1 CYP4F22 CYS1 CYTH4 DAB2IP DBN1 DCBLD2 DDIT4L DDN DES DHRS2 DIRAS1 DKK1 DLX2 DMBX1 DMKN DNAAF3 DNAAF9 DNAJA4 DNMT3B DOC2B DPYSL4 DPYSL5 DRAXIN DSC3 DUSP4 DUSP9 EBF2 EDNRA EFNA2 EHD2 ELAPOR2 ELFN2 ELMOD1 ELOVL5 EMB EMP3 EMX1 ENO2 ENOX1 ERFE ETS1 EVA1B EVL FAM171A2 FAM20C FAT4 FBN3 FBXL16 FBXO17 FBXO27 FCGBP FCHO1 FERMT2 FEZF1 FGF19 FGFR4 FHL1 FKBP1B FLNC FNBP1 FNDC10 FOSL1 FOXF1 FOXO6 FRMPD3 FSD1 FSTL1 FUOM FXYD1 FXYD6 GABRD GABRQ GAL GALNT14 GALNT5 GAREM2 GASK1A GBX2 GCK GFY GJC1 GLI2 GLIPR1 GNG7 GNL1 GOLGA8B GPAT2 GPM6A GPR15 GPR158 GPR162 GPR173 GPRC5B GRAMD1B GRAMD2A GRID1 GRIN2D GTSF1 HAS3 HBA2 HBE1 HBG2 HEYL HHEX HLA-B HLA-C HLA-DQB1 HLA-DRB1 HLA-DRB3 HLA-E HOXC13 HOXC5 HOXC9 HPCAL4 HRK HS6ST2 HSPB8 HTR1D HTR7 IGF2BP3 IGFBP7 IL18R1 IRX4 ISYNA1 ITPRIPL1 JCAD KANK3 KCND3 KCNG1 KCNH3 KCNJ12 KCNK13 KCNK3 KCNN3 KCNN4 KCNQ2 KHDC1 KHDC1L KHDRBS3 KIF20A KIF26A KIF5A KIF5C KLK8 KRT13 KRT222 KRT23 KRT32 KRT6A KRTAP2-3 KRTAP3-1 KRTAP4-12 L1CAM LAIR1 LAMA2 LAMC3 LARP6 LGALS1 LHX2 LIFR LIN7A LINGO1 LIX1L LMOD3 LMX1B LONRF2 LOXL1 LOXL2 LPAR3 LRAT LRFN1 LRP4 LRRN2 LYNX1 LZTS1 M1AP MAGEA2 MAGEA2B MAGEA3 MAGEB2 MAGEE1 MAOB MAP1A MAP1B MAP7D3 MAPK8IP1 MAPT MARCHF4 MBOAT7 MCAM MCC MDK MED12L MEIOSIN MELTF MEX3B MFAP2 MGAT5B MICB MMP17 MMP20 MN1 MPZ MRC2 MRGPRF MRI1 MRM1 MSI1 MSLN MSN MSRB3 MT2A MTMR11 MXRA7 MYL2 MYL9 MYT1 NALF2 NAV1 NCAM1 NDRG1 NDUFC2-KCTD14 NECTIN3 NES NEURL1 NFATC1 NFATC2 NGEF NGFR NKAIN1 NKD1 NKX1-2 NKX2-8 NKX3-2 NLRP11 NME5 NOS3 NOVA2 NPW NR2F1 NR3C1 NRG1 NRIP1 NRTN NTNG2 NTRK3 NTSR1 OBSL1 ODAD2 OLFM1 OLFM2 OLFML2A ONECUT3 OR51B2 OR51B4 OR51B5 OSMR OTUD7A P3H3 PACSIN1 PALM PAX2 PAX6 PBDC1 PBX2 PCDH7 PCOLCE2 PDE4B PDLIM3 PHOSPHO1 PHRF1 PHYHIP PIF1 PIK3R5 PITX3 PKIA PLA2G4A PLAT PLCH1 PLEKHF1 PLIN2 PLTP PMP22 PNPLA5 POLR1H POPDC1 POPDC3 PPP1R14C PPP1R1A PPP2R2C PPP4R4 PRAME PRDM16 PRIMA1 PRKAA2 PRKACB PRR11 PRRT4 PRRX2 PSORS1C1 PTPRS PWP2 PWWP3B PYGL RAB31 RAB38 RADIL RADX RASA3 RASAL1 RASD2 RASGEF1A RASGRP2 RBM24 RBP1 RBP7 RBPMS2 RCOR2 RDM1 RET RFLNB RGMA RGS14 RGS20 RNASE1 RNF128 RNF182 ROR2 RPE65 RSPO1 RTBDN RTL5 RTL8A RTL8C RTN4RL1 RTN4RL2 RUMY2 RUMY3 RUNX3 RXRB S100A3 S100A5 S1PR5 SACK1D SARDH SATB1 SCN1B SCN5A SCUBE1 SDR42E1 SEC14L4 SEMA6B SEMA7A SERF1A SERF1B SERPINB9 SH2D5 SHISA8 SIRPA SIX1 SIX2 SLC10A4 SLC16A14 SLC16A6 SLC16A7 SLC22A17 SLC27A6 SLC2A13 SLC2A4 SLC30A3 SLC35F3 SLC35G2 SLC38A5 SLC43A3 SLC45A1 SLC6A17 SLC6A8 SLCO3A1 SLFN5 SMARCA1 SMIM10L2B SMN2 SMO SNAI2 SNCG SOCS3 SOX18 SOX8 SP9 SPARC SPATA31H1 SPDYC SPEG SPINK2 SPOCK3 SPP1 STARD8 STC2 STK33 STMN3 STUM SULT4A1 SYCP2L SYDE1 SYNGR1 SYPL2 SYT1 SYT13 SYT3 SYTL3 TAFA3 TBC1D3D TBX18 TBXA2R TEX19 TGFBR3L TGM2 THBD THEMIS2 TLL1 TLX3 TM4SF18 TMEFF1 TMEM121 TMEM132B TMEM145 TMEM151A TMEM158 TMEM200B TMEM40 TMEM52 TMEM59L TMEM74B TMOD1 TMSB15A TNFAIP2 TNFRSF18 TNFRSF6B TNNI3 TPM2 TRAPPC2B TRHDE TRIM46 TRIM72 TRIM9 TSEN34 TSPAN18 TTYH2 TUBB4A TWIST1 UNC5A USH1G VASH1 VAV1 VCAN VIM VSNL1 WASF3 WHR1 WNT10B WNT16 WNT6 WNT7A WNT9A WWTR1 ZBTB12 ZBTB22 ZC4H2 ZCCHC12 ZDBF2 ZFP37 ZNF100 ZNF22 ZNF302 ZNF304 ZNF365 ZNF385B ZNF469 ZNF483 ZNF512 ZNF512B ZNF548 ZNF559 ZNF572 ZNF738 ZNF804A
